Gene lists read by software from the paper's tables and supplementary files (Rummagene). Names were converted to human gene symbols, whatever the organism studied; row order is not kept.

Genes (56): ATF4, ATF5, BCL2L11, CAT, CCDC47, CDK9, CIRBP, CTSS, DNAJA1, DNAJA3, DNAJA4, DNAJB1, DNAJB2, DNAJB4, DNAJB9, DNAJC11, DNAJC17, DNAJC30, DNAJC5, EIF2A, EPHX2, ERO1A, ERP44, GAA, GAPDH, GBA2, GSK3B, HIF1A, HMOX1, HSF1, HSP90AA1, HSP90AB1, HSPA1A, HSPA1L, HSPA2, HSPA4L, HSPA5, HSPA6, HSPB2, HSPB8, HSPD1, HSPH1, HTT, KDELR1, MGAT2, MYC, PIK3C3, PIK3IP1, PIK3R1, RAC1, SLC38A2, SOD1, STK4, STT3B, TGFB1, VCP
Column: Data_Sheet_1.docx-0-Primer_ID
Caption: web version 4.0.03 and Primer blast4 The sequences of the primers were shown in **Supplementary Table 1**  Click here for additional data file

Genes (49): ATF4, ATF5, BCL2L11, CAT, CCDC47, CDK9, CIRBP, CTSS, DNAJA3, DNAJB1, DNAJB2, DNAJB4, DNAJC11, DNAJC17, DNAJC30, DNAJC5, EIF2A, EPHX2, ERO1A, ERP44, GAA, GBA2, GSK3B, HIF1A, HSF1, HSP90AA1, HSP90AB1, HSPA1A, HSPA2, HSPA4L, HSPA5, HSPB2, HSPB8, HSPD1, HSPH1, HTT, KDELR1, MGAT2, MYC, PIK3C3, PIK3IP1, PIK3R1, RAC1, SLC38A2, SOD1, STK4, STT3B, TGFB1, VCP
Column: Data_Sheet_1.docx-1-Genes
Caption: web version 4.0.03 and Primer blast4 The sequences of the primers were shown in **Supplementary Table 1**  Click here for additional data file

Paper: PMC8222911
